Paper: PMC12164509
Source: Rummagene, which extracts columns of genes from supplementary tables. Genes are given as human symbols even where the study used another organism, and not in the table's order.

Column: nl5c02047_si_001.pdf-0-S2
Genes (11): RPS13, RPS15, RPS16, RPS17, RPS18, RPS19, RPS20, RPS21, RPS23, RPS24, RPS5
